Paper: PMC3583517
Source: Rummagene, which extracts columns of genes from supplementary tables. Genes are given as human symbols even where the study used another organism, and not in the table's order.

Column: or-28-02-0429.nxml--Gene_name_GN
Caption: the CTRL and CA. The complete merged list of identified proteins is summarized in **Table II**  Proteins identified from tear proteomes of CA and CTRLLTFLCN1ALBIGKCSCGB2A1LYZPIPDMBT1IGHA1IGHA2GSTP1AZGP1ACTBCST1LCN1L1PRR4CST4ACTBL2POTEEPOTEFACTC1IGLC2SCGB1D1S100A9KRT9TMC8KRT1IGLC1CST2PIGRS100A8APOA1PROL1HSPB1LACRTABCA3IGJANXA2SSH2TPI1LGALS3LCN2POP1ZFC3H1CLIC1LIME1GNL3POTEIENO1PRDX1MECP2KRT78ZG16BSERPINB1ANXA1POTEJLCP1NCOA5B2MKLHL34ANXA13MDH1AIFM2STAG3SMARCA4DDB1MRPL18KRIT1TPOHPFAM184APRKAG2PRKAG3EIF2ARALGAPA2ZCCHC11ATP4AINATTBK2SPTBN2MDGA1FREM3PDE4CSULF1LRRC4CS100A4ELFN2IGHG3IGHG2TCEB3DLG3PDZD7WBSCR23PLEKHH3DMXL2CBR3CEP164USPL1TFPMPCACABP1TFRCZNF446MTHFD2C20orf151PPFIBP2ZSWIM5WDR60C1QCCNOT1CDK13GLE1RAB11FIP4ALDH3A1FRMD7SEMA4CPRTGPTPRRTGS1LRRK2BMPR2FAM178AMOV10KIAA0556KAT2AEAP1C1orf175ENO2ENO3ALOX5MTMR4TRIM75LRIG3DSCAML1MS4A1IGHG4C2orf56SIPA1L3TLE2KLHL17COL7A1MRGPRDMCF2LMTUS1
Genes (133): ABCA3, ACTB, ACTBL2, ACTC1, AIFM2, ALB, ALDH3A1, ALOX5, ANXA1, ANXA13, ANXA2, APOA1, ATP4A, AZGP1, B2M, BMPR2, C1QC, CABP1, CBR3, CDK13, CEP164, CLIC1, CNOT1, COL7A1, CST1, CST2, CST4, DDB1, DLG3, DMBT1, DMXL2, DSCAML1, DYNC2I1, EIF2A, ELFN2, ELOA, ENO1, ENO2, ENO3, FAM184A, FREM3, FRMD7, GLE1, GNL3, GSTP1, HP, HSPB1, INA, JCHAIN, KAT2A, KATNIP, KLHL17, KLHL34, KRIT1, KRT1, KRT78, KRT9, LACRT, LCN1, LCN2, LCP1, LGALS3, LIME1, LRIG3, LRRC4C, LRRK2, LTF, LYZ, MCF2L, MDGA1, MDH1, MECP2, MOV10, MRGPRD, MROH7, MRPL18, MS4A1, MTHFD2, MTMR4, MTUS1, NCOA5, NDUFAF7, OPRPN, PDE4C, PDZD7, PIGR, PIP, PLEKHH3, PMPCA, POP1, POTEE, POTEF, POTEI, POTEJ, PPFIBP2, PRDX1, PRKAG2, PRKAG3, PRR4, PRTG, PTPRR, RAB11FIP4, RALGAPA2, RBBP8NL, S100A4, S100A8, S100A9, SCGB1D1, SCGB2A1, SEMA4C, SERPINB1, SIPA1L3, SLF2, SMARCA4, SPTBN2, SSH2, STAG3, SULF1, TF, TFRC, TGS1, TLE2, TMC8, TPI1, TPO, TRIM75, TTBK2, TUT4, USPL1, ZFC3H1, ZG16B, ZNF446, ZSWIM5
